Source: Rummagene, which extracts columns of genes from supplementary tables. Genes are given as human symbols even where the study used another organism, and not in the table's order.

Genes (7): KLRC1, KLRD1, CX3CR1, KLRG1, KLRC2, CD27, KLRK1
Column: JEM_20090348.nxml--Marker

Paper: PMC2856038
